Paper: PMC11754618 (part 1 of 4)
Source: Rummagene, which extracts columns of genes from supplementary tables. Genes are given as human symbols even where the study used another organism, and not in the table's order.

Column: 41467_2025_56336_MOESM3_ESM.xlsx-Data_S1-Unnamed_2
Genes (1615): AAAS, AAR2, AARS1, AARS2, AASDHPPT, AASS, ABCB7, ABCD3, ABCE1, ABCF1, ABCF2, ABCF3, ABHD10, ACACA, ACAD9, ACADM, ACADSB, ACAT1, ACAT2, ACLY, ACO1, ACO2, ACOT1, ACOT13, ACOT7, ACOT9, ACOX1, ACP2, ACSL3, ACSL4, ACTA1, ACTB, ACTL6A, ACTN1, ACTN4, ACTR1A, ACTR2, ACTR3, ACTR8, ADH5, ADK, ADPGK, ADPRS, ADRM1, ADSL, ADSS2, AFG3L2, AGK, AGL, AGPS, AGTRAP, AHCY, AHCYL1, AHSA1, AIFM1, AIMP1, AIMP2, AK2, AK4, AK6, AKAP1, AKAP8L, AKR1A1, AKR1B1, AKR7A2, ALB, ALDH18A1, ALDH1A2, ALDH1B1, ALDH1L2, ALDH2, ALDH3A2, ALDH5A1, ALDH6A1, ALDH7A1, ALDH9A1, ALDOA, ALDOC, ALG1, ALG5, ALMS1, ALYREF, AMPD2, ANAPC7, ANKRD52, ANXA2, ANXA5, ANXA6, ANXA7, AP1B1, AP1G1, AP1M1, AP1S1, AP1S2, AP2A1, AP2A2, AP2B1, AP2M1, AP2S1, AP3B1, AP3D1, AP3M1, AP3S1, APEH, APEX1, API5, APMAP, APRT, ARCN1, ARF3, ARF4, ARF5, ARF6, ARHGDIA, ARHGEF1, ARIH1, ARL1, ARL2, ARL3, ARL6IP1, ARL6IP5, ARMC6, ARMC8, ARPC1A, ARPC1B, ARPC2, ARPC3, ARPC4, ASCC2, ASH2L, ASNS, ASPH, ATAD1, ATAD3A, ATAD3B, ATG16L1, ATG3, ATG7, ATIC, ATP1A1, ATP1B1, ATP1B3, ATP2A2, ATP5F1A, ATP5F1B, ATP5F1C, ATP5ME, ATP5MF, ATP5MG, ATP5PB, ATP5PO, ATP6V0A1, ATP6V0D1, ATP6V1A, ATP6V1B2, ATP6V1H, ATXN10, AUP1, B3GNT6, B3GNT7, BAG6, BAIAP2L1, BANF1, BAP1, BCAP31, BCAT1, BCAT2, BCCIP, BLMH, BLVRA, BOLA2, BPHL, BPIFA3, BPNT1, BROX, BSG, BUB3, BYSL, BZW1, BZW2, CA2, CAB39, CACYBP, CAD, CALR, CAND1, CANX, CAP1, CAPN1, CAPN2, CAPZA1, CAPZA2, CAPZB, CARM1, CARS1, CBR1, CCAR2, CCDC47, CCDC51, CCNB1, CCT2, CCT3, CCT4, CCT5, CCT6A, CCT7, CCT8, CD47, CD81, CDC123, CDC16, CDC27, CDC37, CDC42, CDC42BPA, CDC73, CDH2, CDK1, CDK11A, CDK2, CDK4, CDK5, CDK5RAP1, CDK9, CERS2, CFL1, CHD1L, CHD4, CHORDC1, CIAO1, CIP2A, CISD1, CISD2, CKAP4, CKAP5, CKB, CLIC1, CLIC4, CLN5, CLPP, CLPX, CLTC, CLUH, CMTR1, CNBP, CNDP2, CNOT1, CNOT10, CNOT8, CNP, COA3, COA7, COASY, COG3, COL23A1, COLGALT1, COMT, COPA, COPB1, COPB2, COPG1, COPG2, COPS2, COPS3, COPS5, COPS6, COPS8, COPZ1, COQ8A, CORO1C, CORO7, COX15, COX4I1, COX6B1, COX6C, COX7A2, COXFA4, CPNE1, CPNE3, CPOX, CPSF1, CPSF3, CPSF6, CPSF7, CPT2, CPVL, CRLF3, CRTAP, CRYZ, CS, CSE1L, CSK, CSNK1A1, CSNK2A1, CSNK2A2, CSNK2B, CSTF1, CSTF3, CTBP1, CTBP2, CTH, CTNNB1, CTNND1, CTPS1, CTPS2, CTSA, CTSB, CTSC, CTSD, CUL1, CUL2, CUL3, CUL4B, CWF19L1, CXADR, CYB5A, CYB5B, CYB5R1, CYB5R3, CYC1, CYFIP2, CYRIB, DAP3, DARS1, DARS2, DBN1, DCAF1, DCAF7, DCAKD, DCK, DCPH1, DCPS, DCTN1, DCTN4, DCTPP1, DCXR, DDB1, DDOST, DDX1, DDX17, DDX18, DDX19A, DDX20, DDX21, DDX39A, DDX39B, DDX3X, DDX46, DDX5, DDX6, DERL1, DHCR24, DHFR, DHRS7, DHX15, DHX16, DHX30, DHX36, DHX40, DHX9, DIABLO, DIAPH1, DIS3, DLAT, DLD, DLST, DNAAF5, DNAJA1, DNAJA2, DNAJB11, DNAJC10, DNM1L, DNM2, DNMT1, DNPEP, DOCK7, DPH5, DPM1, DPP3, DPP9, DPYSL2, DPYSL5, DRG1, DRG2, DSP, DSTN, DTNB, DTYMK, DUS3L, DYNC1H1, DYNC1I2, DYNC1LI1, DYNLL1, DYNLT1, EARS2, ECH1, ECHDC1, ECHS1, ECI2, ECPAS, EDC4, EEF1A1, EEF1A2, EEF1B2, EEF1D, EEF1E1, EEF1G, EEF2, EFTUD2, EHD1, EHD4, EIF2A, EIF2B1, EIF2B3, EIF2S1, EIF2S3, EIF3A, EIF3B, EIF3C, EIF3D, EIF3E, EIF3F, EIF3H, EIF3I, EIF3K, EIF3L, EIF3M, EIF4A1, EIF4A2, EIF4A3, EIF4E, EIF4E2, EIF4G1, EIF4G2, EIF5AL1, EIF5B, EIF6, ELAC2, ELMOD2, ELOC, ELP1, ELP2, EMC1, EMC3, EMC4, EMC7, EMD, ENO1, EPHX1, EPRS1, ERLEC1, ERLIN2, ERO1A, ERP44, ESD, ESYT1, ETF1, ETFA, ETFB, ETFDH, EWSR1, EXOC1, EXOC2, EXOC5, EXOSC10, EXOSC2, EXOSC4, EXOSC6, EXOSC7, EXOSC9, EZR, FADS2, FAF2, FAH, FAHD1, FAHD2A, FAIM, FAM133A, FAM162A, FAM3C, FANCI, FAR1, FARSA, FARSB, FASN, FAU, FBL, FBXO22, FDPS, FECH, FEN1, FERMT2, FH, FHL1, FIS1, FKBP4, FKBP5, FKBP8, FLII, FLNA, FLNB, FN3KRP, FSCN1, FTO, G3BP1, G3BP2, G6PD, GABARAP, GALK1, GANAB, GAPDH, GAPVD1, GARS1, GART, GATB, GCAT, GCDH, GCLM, GCN1, GDI1, GDI2, GEMIN4, GEMIN5, GET3, GFM1, GFPT1, GFUS, GGH, GLA, GLB1, GLMN, GLO1, GLOD4, GLS, GLUD1, GLUL, GMDS, GMPPB, GMPR2, GMPS, GNA13, GNAI2, GNAS, GNB1, GNB2, GNPDA1, GNPNAT1, GOT1, GOT2, GPI, GPS1, GPT2, GRHPR, GRWD1, GSK3A, GSPT1, GSR, GSTK1, GSTM3, GSTO1, GSTP1, GTF2I, GTF3C4, GTF3C5, GTPBP1, GTPBP10, GTPBP4, GYG1, GYS1, H1-3, H2AC20, H2AZ2, H2BC18, H2BC21, H4C1, HACD3, HACL2, HADH, HADHA, HADHB, HARS1, HAT1, HAX1, HCFC1, HDAC1, HDAC2, HDAC6, HDAC8, HDHD5, HEATR3, HECTD1, HELLS, HEXB, HIBCH, HK1, HK2, HLA-C, HLTF, HMGB1, HMGCS1, HMOX2, HNRNPA2B1, HNRNPCL1, HNRNPD, HNRNPH1, HNRNPK, HNRNPM, HNRNPU, HNRNPUL1, HPF1, HPRT1, HSD17B10, HSD17B12, HSD17B4, HSDL1, HSDL2, HSP90AA1, HSP90AB1, HSP90B1, HSPA1B, HSPA1L, HSPA4, HSPA4L, HSPA5, HSPA8, HSPA9, HSPB1, HSPD1, HSPE1, HSPH1, HUWE1, HYOU1, IARS1, IARS2, IBA57, IDE, IDH1, IDH2, IDH3A, IDH3B, IDH3G, IDI1, IGF2BP1, IGF2R, IKBIP, ILF2, ILF3, ILK, IMMT, IMPA1, IMPDH2, INTS9, IPO4, IPO5, IPO7, IPO8, IPO9, IQGAP1, IRS4, ISOC1, ISOC2, IST1, ISYNA1, ITGB1, IVD, JAGN1, JUP, KARS1, KCTD12, KDM1A, KHDRBS1, KIF11, KIF16B, KIF21A, KIF2A, KIF5B, KPNA1, KPNA2, KPNB1, KRAS, KRT1, KRT10, KRT14, KRT16, KRT2, KRT5, KRT6B, KRT79, KRT8, KRT9, KTN1, KYAT3, L2HGDH, LAMP1, LANCL1, LAP3, LARS1, LARS2, LBR, LDHA, LDHB, LETM1, LIG1, LIPA, LLGL1, LMAN1, LMAN2, LMNB1, LONP1, LRPPRC, LRRC40, LRRC47, LRRC59, LRWD1, LSM14A, LSM4, LSM6, LSS, LTA4H, LUC7L2, LYPLA1, LYPLA2, LYPLAL1, MAD2L1, MAGOH, MAGT1, MANF, MAP2K1, MAP2K2, MAP4K5, MAPK1, MAPK14, MAPK3, MAPRE1, MARK1, MAT2A, MAT2B, MCAT, MCCC1, MCCC2, MCM2, MCM3, MCM4, MCM5, MCM6, MCM7, MCMBP, MCTS1, MDH1, MDH2, MDN1, ME2, MEMO1, METAP1, METTL13, MID1, MIF, MIPEP, MLEC, MMGT1, MOB1B, MOGS, MORC3, MPG, MPI, MPST, MRI1, MRPL11, MRPL13, MRPL16, MRPL18, MRPL19, MRPL2, MRPL20, MRPL21, MRPL24, MRPL28, MRPL3, MRPL34, MRPL37, MRPL38, MRPL39, MRPL4, MRPL41, MRPL43, MRPL45, MRPL47, MRPL51, MRPL55, MRPL57, MRPL9, MRPS11, MRPS14, MRPS16, MRPS17, MRPS18A, MRPS21, MRPS26, MRPS27, MRPS30, MRPS34, MRPS35, MRPS7, MRPS9, MRTO4, MSH2, MSH6, MSN, MSTO1, MT-CO2, MTA1, MTA2, MTAP, MTARC1, MTHFD1, MTHFD1L, MTMR1, MTOR, MTR, MTREX, MTX1, MTX2, MYBBP1A, MYCBP, MYDGF, MYG1, MYH10, MYH9, MYO6, NAA10, NAA15, NAA25, NAA50, NACA, NADK2, NAE1, NAMPT, NANS, NAP1L1, NARS1, NASP, NAXE, NCAPD2, NCAPD3, NCAPG, NCBP1, NCDN, NCLN, NCSTN, NDRG3, NDUFA10, NDUFA12, NDUFA13, NDUFA8, NDUFA9, NDUFAF4, NDUFB10, NDUFB3, NDUFB4, NDUFS1, NDUFS2, NDUFS3, NDUFS5, NDUFV1, NELFB, NHLRC2, NIPSNAP1, NIPSNAP2, NIT1, NIT2, NLE1, NLN, NME1, NME2, NMT1, NNT, NOC2L, NOC4L, NOMO2, NONO, NOP58, NPEPPS, NPM1, NRDC, NSDHL, NSF, NSUN2, NSUN4, NSUN5, NT5C, NT5DC1, NT5DC2, NTPCR, NUCLEOLIN, NUDC, NUDT21, NUDT5, NUF2, NUMA1, NUP107, NUP133, NUP155, NUP188, NUP205, NUP210, NUP37, NUP93, NUP98, NUTF2, OAT, OGA, OGDH, OGFOD1, OGT, OLA1, OPA1, ORC2, OSBP, OSBPL11, OSGEP, OTUB1, OTUD1, OTUD4, OTUD5, OTUD6B, OTUD7B, OXA1L, OXCT1, OXSR1, P4HA1, P4HB, PA2G4, PABPC1, PACSIN2, PAFAH1B1, PAFAH1B3, PAICS, PAK3, PAM16, PAPOLA, PAPSS1, PARP1, PATL1, PC, PCBP1, PCBP2, PCCA, PCMT1, PCNA, PCYOX1, PDCD6, PDCD6IP, PDE12, PDHA1, PDHB, PDIA4, PDIA6, PDS5A, PDXK, PEBP1, PES1, PEX14, PFAS, PFKL, PFKM, PFKP, PFN1, PGAM1, PGD, PGK1, PGM1, PGM2, PGM3, PGP, PGRMC1, PGRMC2, PHB1, PHB2, PHF6, PHGDH, PIP4K2A, PISD, PITPNA, PITPNB, PITRM1, PKM, PKN2, PLAA, PLCG1, PLOD1, PLOD3, PLS3, PM20D2, PMPCA, PMPCB, PNP, PNPT1, POFUT1, POLA1, POLD1, POLD2, POLDIP2, POLR1A, POLR1C, POLR2A, POLR2B, POLR2H, POLR2L, POLR3B, POLR3C, POLR3E, POR, PPA1, PPA2, PPAT, PPIA, PPIB, PPIH, PPIL1, PPM1F, PPME1, PPP1CA, PPP1CB, PPP2CB, PPP2R1A, PPP2R2A, PPP2R5D, PPP3CA, PPP4C, PPP5C, PPP6C, PPT1, PRDX1, PRDX2, PRDX3, PRDX4, PRDX6, PREP, PRIM1, PRIM2, PRKAA1, PRKACA, PRKAG2, PRKAR2A, PRKCI, PRKCSH, PRKDC, PRMT1, PRMT3, PRMT5, PRPF19, PRPF3, PRPF6, PRPF8, PRPS1, PRPS2, PRPSAP1, PRPSAP2, PRRC1, PSAT1, PSMA1, PSMA2, PSMA3, PSMA4, PSMA5, PSMA6, PSMA7, PSMB1, PSMB2, PSMB3, PSMB4, PSMB5, PSMB6, PSMB7, PSMC1, PSMC2, PSMC3, PSMC4, PSMC5, PSMC6, PSMD1, PSMD11, PSMD12, PSMD13, PSMD14, PSMD2, PSMD3, PSMD4, PSMD6, PSMD7, PSMD8, PSME2, PSME3, PSMG1, PSMG2, PSPH, PTBP1, PTCD1, PTCD3, PTGES2, PTGES3, PTPA, PTPN1, PTPN11, PTPRF, PUF60, PUM2, PUS1, PUS7, PYCR1, PYCR2, PYCR3, PYGB, PYGL, QDPR, QNG1, QRICH1, QTRT1, QTRT2, RAB10, RAB11A, RAB14, RAB18, RAB1B, RAB21, RAB2A, RAB35, RAB39A, RAB3GAP1, RAB3GAP2, RAB5A, RAB5C, RAB6A, RAB7A, RAB8A, RACK1, RAD50, RAE1, RAN, RANBP1, RANBP2, RANGAP1, RAP1B, RAP1GDS1, RARS1, RBBP4, RBBP7, RBM14, RBM39, RCC1, RCC2, RDH11, RDH14, RECQL, REEP5, RER1, RFC2, RFC3, RFC4, RFC5, RHEB, RHOA, RIC8A, RIOX2, RNASEH2A, RNASEH2B, RNH1, RNPEP, RO60, ROCK2, RPA1, RPA2, RPA3, RPL10, RPL10A, RPL11, RPL12, RPL13, RPL13A, RPL14, RPL15, RPL17, RPL18, RPL18A, RPL19, RPL21, RPL22, RPL23, RPL23A, RPL24, RPL26, RPL27, RPL27A, RPL28, RPL29, RPL3, RPL30, RPL31, RPL32, RPL34, RPL35, RPL35A, RPL36, RPL36A, RPL37A, RPL38, RPL4, RPL5, RPL6, RPL7, RPL7A, RPL8, RPL9, RPLP0, RPLP1, RPLP2, RPN1, RPN2, RPP30, RPS10, RPS11, RPS12, RPS13, RPS14, RPS15, RPS15A, RPS16, RPS17, RPS18, RPS19, RPS2, RPS20, RPS23, RPS24, RPS25, RPS26, RPS27A, RPS27L, RPS29, RPS3, RPS3A, RPS4X, RPS5, RPS6, RPS6KA1, RPS6KB1, RPS7, RPS8, RPS9, RPSA, RRM1, RRM2, RSU1, RTCB, RTN3, RTN4, RUVBL1, RUVBL2, SAAL1, SACM1L, SAE1, SAMHD1, SAMM50, SAR1A, SARS2, SCAMP1, SCAMP2, SCAMP3, SCCPDH, SCFD1, SCO1, SCPEP1, SCRN3, SCYL1, SDHA, SDHB, SDHC, SDR39U1, SEC11A, SEC13, SEC22B, SEC23A, SEC23IP, SEC31A, SEC61A1, SEC62, SEC63, SEPHS1, SEPTIN2, SEPTIN6, SEPTIN7, SEPTIN9, SERPINB6, SERPINH1, SERPINI2, SETD3, SF3A1, SF3A2, SF3A3, SF3B1, SF3B3, SFN, SFPQ, SFXN1, SHMT1, SHMT2, SHPK, SIGMAR1, SKIC8, SLC16A1, SLC1A5, SLC25A1, SLC25A10, SLC25A11, SLC25A13, SLC25A24, SLC25A3, SLC25A4, SLC25A5, SLC25A6, SLC27A4, SLC35A4, SLC39A14, SLC3A2, SLIRP, SLK, SMAD4, SMARCA4, SMARCA5, SMC1A, SMC2, SMC3, SMC4, SMC5, SMCHD1, SMU1, SND1, SNRNP200, SNRNP40, SNRNP70, SNRPA1, SNRPB, SNRPD1, SNRPD2, SNRPD3, SNRPE, SNRPF, SNX1, SNX2, SNX27, SNX5, SNX6, SNX9, SORD, SPAG9, SPC25, SPCS1, SPCS2, SPR, SPTBN1, SPTBN4, SPTLC1, SPTLC2, SRM, SRP14, SRP54, SRP68, SRP72, SRPK3, SRPRA, SRPRB, SRRT, SRSF3, SRSF5, SRSF6, SSB, SSBP1, SSR1, SSR3, SSR4, SSRP1, STAT1, STAT3, STEAP3, STOML2, STRAP, STRN3, STT3A, STX12, STX4, STXBP3, SUCLA2, SUCLG2, SUMF2, SUPT16H, SYNCRIP, SYNJ2BP, TALDO1, TAMM41, TARDBP, TARS1, TARS2, TATDN1, TBC1D13, TBC1D31, TBC1D4, TBCD, TBCE, TBL1X, TBL2, TCAF1, TCP1, TECR, TFG, TFRC, THEM6, THOC2, THOC3, THOC5, THOP1, THUMPD1, THUMPD3, TIMM10B, TIMM44, TIMM50, TIPRL, TK1, TKT, TLE3, TM9SF2, TM9SF3, TMED10, TMED2, TMED4, TMED5, TMED7, TMED9, TMEM109, TMEM205, TMEM33, TMEM43, TMEM70, TMPO, TMX1, TMX2, TNPO1, TOMM22, TOMM40, TOMM70, TOP1, TOR1AIP1, TP53, TPI1, TPP1, TPP2, TPT1, TRAP1, TRAPPC5, TRIM25, TRIM28, TRIM33, TRIP13, TRMT10C, TRMT11, TRMT112, TRMT1L, TRMT61A, TRNT1, TSFM, TSLIG3A, TSLIG3B, TSN, TSNAX, TSR1, TST, TTC5, TTLL12, TUBA1A, TUBA1B, TUBA1C, TUBB, TUBB2A, TUBB2B, TUBB4A, TUBB4B, TUBB6, TUBG1, TUFM, TXN, TXNRD1, TYMS, U2AF1, U2SURP, UAP1, UBA1, UBA2, UBA3, UBA5, UBA6, UBE2D3, UBE2I, UBE2K, UBE2N, UBE2O, UBE2V1, UBE2V2, UBE3C, UBL4A, UCHL1, UCHL3, UCHL5, UCK2, UFC1, UFL1, UGDH, UGGT1, UGP2, UMPS, UNC45A, UNG, UPF1, UPF2, UQCC1, UQCR11, UQCRC1, UQCRC2, UQCRFS1, UQCRQ, UROD, USO1, USP1, USP10, USP11, USP14, USP15, USP16, USP19, USP20, USP22, USP24, USP25, USP28, USP32, USP33, USP36, USP37, USP38, USP39, USP4, USP46, USP47, USP48, USP5, USP7, USP8, USP9X, USP9Y, VAMP3, VAMP7, VARS1, VAT1, VCP, VCPIP1, VDAC1, VDAC2, VDAC3, VIM, VKORC1, VKORC1L1, VPS26A, VPS29, VPS35, VPS4A, VPS53, VRK1, VTA1, WARS1, WDR1, WDR12, WDR18, WDR4, WDR45B, WDR48, WDR5, WDR6, WDR77, WDR82, WIPI2, WRNIP1, XPNPEP1, XPNPEP3, XPO1, XPO5, XPO7, XPOT, XRCC5, XRCC6, XRN2, YARS1, YARS2, YBX1, YKT6, YME1L1, YOD1, YWHAB, YWHAE, YWHAG, YWHAH, YWHAQ, YWHAZ, ZC3HAV1, ZC3HAV1L, ZC3HC1, ZNF622, ZW10

Column: 41467_2025_56336_MOESM4_ESM.xlsx-Data_S2-Unnamed_2
Genes (1674): AARS1, AASDHPPT, AASS, ABCB7, ABCC1, ABCD3, ABCE1, ABCF1, ABCF2, ABCF3, ABHD14B, ACACA, ACACB, ACAD11, ACAT1, ACIN1, ACLY, ACOT13, ACOT7, ACOT8, ACOT9, ACSL3, ACTB, ACTC1, ACTR1B, ACTR2, ACTR3, ACTR6, ACYP1, ADAR, ADD1, ADD3, ADGRL2, ADISSP, ADRM1, ADSS2, AFDN, AFG2A, AGAP3, AGK, AGTPBP1, AGTRAP, AHCYL1, AHSA1, AIDA, AIFM1, AIG1, AIMP2, AKAP13, AKR1A1, AKR1B1, AKTIP, ALB, ALDH18A1, ALDH1B1, ALDH1L2, ALDH2, ALDH9A1, ALG10, ALG5, ALYREF, AMMECR1, ANAPC1, ANKFY1, ANKHD1, ANKRD28, ANKRD52, ANKS1A, ANLN, ANP32A, ANP32B, ANP32E, ANXA6, AP1B1, AP1G1, AP1M1, AP1S1, AP1S2, AP2A1, AP2M1, AP2S1, AP3B1, AP3D1, AP3M1, AP4S1, APAF1, APOBEC3B, APPL1, APRT, AQR, ARAF, ARCN1, ARF1, ARF4, ARF5, ARF6, ARFGAP2, ARGLU1, ARID1A, ARL1, ARL3, ARL5A, ARL6, ARL6IP5, ARPC1A, ARPC2, ARPC4, ARRB2, ASB6, ASCC3, ASMTL, ASNS, ASS1, ATAD3C, ATG4B, ATG7, ATIC, ATP13A1, ATP1A1, ATP1B3, ATP2A2, ATP2B1, ATP5F1A, ATP5F1B, ATP5F1C, ATP6V0A1, ATP6V1A, ATP6V1B2, ATPAF1, ATPAF2, ATXN10, ATXN2, ATXN7, ATXN7L3, B3GNT6, BABAM2, BAP1, BCAS2, BCCIP, BCKDHA, BCLAF1, BIRC6, BLVRA, BOLA2B, BPNT2, BRCA1, BRCC3, BRIX1, BTRC, BUB1B, BUB3, C1QBP, CA2, CACYBP, CAD, CALR, CALU, CAMK2D, CAMK2G, CAND1, CANX, CAPN1, CAPZA1, CAPZA2, CAPZB, CARM1, CARS1, CBR1, CBS, CC2D1A, CC2D1B, CCAR2, CCNL2, CCT2, CCT3, CCT4, CCT5, CCT6A, CCT7, CCT8, CDC123, CDC16, CDC40, CDC42, CDC45, CDC5L, CDC73, CDIPT, CDK1, CDK4, CDK5, CDS2, CELF1, CENPM, CERS2, CFAP20, CFL1, CFL2, CHAF1B, CHAMP1, CHD3, CHD4, CHEK2, CHERP, CHLSN, CHM, CHORDC1, CHTOP, CIAO1, CIAPIN1, CIRBP, CKAP5, CLGN, CLIC4, CLINT1, CLK2, CLTC, CLUH, CMAS, CMPK1, CMTR1, CNBP, CNDP2, CNIH4, CNOT1, CNOT7, CNP, COASY, COLGALT1, COMMD4, COPA, COPB1, COPB2, COPE, COPG1, COPG2, COPS2, COPS5, COPZ1, CORO7, COTL1, COX15, COXFA4, CPNE1, CPNE3, CPSF1, CPSF6, CPSF7, CPVL, CRNKL1, CRTC2, CRYZ, CSDE1, CSE1L, CSK, CSNK1A1, CSNK1D, CSNK2A1, CSNK2A2, CSNK2B, CSRP2, CSTF3, CTBP2, CTNND1, CTPS1, CTSB, CTTN, CUL1, CUL3, CUL4B, CUL5, CWF19L1, CYB5R3, CYB5R4, CYCS, CYFIP1, CYLD, DARS1, DARS2, DBR1, DBT, DCAF1, DCAF7, DCAF8, DCLK1, DCP1A, DCPH1, DCTN1, DDB1, DDOST, DDX1, DDX17, DDX18, DDX19B, DDX20, DDX21, DDX23, DDX27, DDX39A, DDX39B, DDX3X, DDX46, DDX5, DDX50, DDX54, DDX6, DHCR7, DHFR, DHRS7B, DHX15, DHX29, DHX30, DHX36, DHX37, DHX38, DHX40, DHX8, DHX9, DIAPH1, DIAPH3, DICER1, DIMT1, DIS3, DIS3L, DKC1, DLAT, DLD, DNAJA1, DNAJA2, DNAJA3, DNAJB11, DNAJB6, DNAJC10, DNAJC11, DNAJC13, DNM1, DNM2, DNMT1, DOCK11, DOCK7, DOLPP1, DPAGT1, DPCD, DPH5, DPM1, DPP3, DRG1, DRG2, DSP, DSTN, DYM, DYNC1H1, DYNC2H1, DYNLL1, DYNLL2, DYNLRB2, DYNLT1, EAPP, EBNA1BP2, ECPAS, EDC4, EEA1, EED, EEF1A1, EEF1A2, EEF1AKMT4, EEF1B2, EEF1D, EEF1G, EEF2, EEFSEC, EFL1, EFTUD2, EHMT1, EHMT2, EI24, EIF2AK2, EIF2AK4, EIF2B3, EIF2B4, EIF2B5, EIF2S1, EIF2S2, EIF2S3, EIF3A, EIF3B, EIF3CL, EIF3D, EIF3E, EIF3F, EIF3G, EIF3I, EIF3L, EIF3M, EIF4A1, EIF4A2, EIF4A3, EIF4E, EIF4G1, EIF4G2, EIF5A, EIF5B, ELAVL1, ELMOD2, ELOB, ELOC, ELP1, ELP3, EMC1, EMC8, EMD, EMG1, EML4, ENOPH1, EPB41, EPB41L2, EPB41L3, EPRS1, ERCC1, ERCC3, ERCC4, ERCC6L, ERLIN2, ESF1, ESYT1, ESYT2, ETF1, ETFA, EXO1, EXOC1, EXOSC10, EXOSC8, EXOSC9, EZH2, EZR, FADS2, FAIM, FAM91A1, FANCD2, FANCI, FARP2, FARSA, FARSB, FASN, FASTKD2, FASTKD4, FAU, FBL, FBXO22, FBXO7, FEN1, FERMT2, FH, FHL1, FIS1, FKBP2, FLAD1, FLII, FLNA, FLOT1, FOXK1, FOXK2, FPGT, FRA10AC1, FSCN1, FTO, FTSJ3, FUBP3, FUS, FXR1, FYN, G3BP1, G3BP2, G6PD, GALNT2, GANAB, GAPDH, GAPVD1, GARS1, GART, GCAT, GCLC, GCLM, GCN1, GDI2, GDPGP1, GEMIN4, GEMIN5, GET4, GFM1, GFM2, GFPT1, GGA1, GID4, GIGYF2, GLS, GLUD1, GMPPA, GMPPB, GMPS, GNAI3, GNB1, GNB2, GNE, GNL1, GNL2, GNL3, GOPC, GORASP2, GPHRB, GPR180, GSK3A, GSK3B, GSPT1, GSPT2, GSTCD, GSTM3, GSTP1, GTF2H2, GTF2H3, GTF2I, GTF3C1, GTF3C2, GTF3C3, GTF3C4, GTPBP1, GTPBP4, GYS1, H1-10, H1-3, H2AC20, H2AZ2, H2BC18, H2BC21, H3-3B, H3C13, H4C16, HACD2, HACD3, HACL2, HADH, HADHA, HADHB, HARS1, HAT1, HAUS6, HAX1, HBS1L, HCFC1, HDAC1, HDAC2, HDAC6, HDLBP, HEATR1, HELLS, HERC2, HK1, HMBS, HNRNPA0, HNRNPA1, HNRNPA2B1, HNRNPA3, HNRNPAB, HNRNPC, HNRNPD, HNRNPDL, HNRNPF, HNRNPH1, HNRNPH2, HNRNPH3, HNRNPK, HNRNPL, HNRNPLL, HNRNPM, HNRNPR, HNRNPU, HNRNPUL1, HNRNPUL2, HPF1, HPRT1, HSD17B10, HSD17B11, HSD17B4, HSDL2, HSP90AA1, HSP90AB1, HSP90B1, HSPA14, HSPA1B, HSPA4, HSPA4L, HSPA5, HSPA6, HSPA8, HSPA9, HSPD1, HSPH1, HTRA2, HTT, HUWE1, HYOU1, IARS1, IARS2, IBA57, ICMT, IDH2, IDI1, IGF2BP1, IGF2BP2, IGF2BP3, ILF2, ILF3, ILKAP, IMMT, IMPDH2, INO80, INPPL1, INTS11, INTS13, INTS14, INTS2, INTS4, INTS8, INTS9, IPO5, IPO7, IPO8, IPO9, IQGAP1, IQGAP2, IQGAP3, IRAK1, IRF3, IRS4, ITCH, ITFG2, JAGN1, KARS1, KCMF1, KDELR1, KDELR2, KDM1A, KDM3B, KDM6A, KHDRBS1, KHSRP, KIF11, KIF13B, KIF1A, KIF23, KIF2A, KIF2C, KIF4B, KIF5B, KIFAP3, KIFBP, KNTC1, KPNA3, KPNA6, KPNB1, KRT1, KRT10, KRT14, KRT16, KRT17, KRT2, KRT5, KRT6A, KRT78, KRT8, KRT9, KTN1, L2HGDH, LAGE3, LAMTOR3, LARP1, LARP7, LARS1, LARS2, LAS1L, LBR, LCLAT1, LDHA, LDHB, LGMN, LIG1, LIG3, LIMA1, LIMS1, LMAN1, LMAN2, LMNA, LMNB1, LMNB2, LONP1, LRBA, LRPPRC, LRRC40, LRRK2, LSM12, LSM7, LTA4H, LTV1, LUC7L2, LUC7L3, LYAR, LYPLA1, MAD2L1, MAF1, MAGOH, MAGT1, MAIP1, MALSU1, MAP1B, MAP1S, MAP2K1, MAP2K7, MAP4, MAP4K4, MAPRE1, MAPRE2, MARK1, MARS1, MASTL, MAT2A, MATR3, MBOAT7, MCCC1, MCCC2, MCM2, MCM3, MCM4, MCM5, MCM6, MCM7, MCMBP, MCTS1, MDN1, MED14, MED16, MED23, MEMO1, MEPCE, METTL2B, METTL5, MINDY4, MKI67, MKRN2, MLF2, MMS19, MORC2, MORC3, MOV10, MPG, MPP2, MRE11, MRI1, MRPL13, MRPL16, MRPL17, MRPL18, MRPL19, MRPL28, MRPL3, MRPL37, MRPL39, MRPL4, MRPL55, MRPL57, MRPL9, MRPS10, MRPS11, MRPS12, MRPS17, MRPS2, MRPS24, MRPS35, MRPS5, MRPS9, MSH2, MSH3, MSH6, MSI1, MSN, MT-ATP6, MT-CO1, MT-CO2, MT-ND2, MT-ND4, MTA1, MTA2, MTA3, MTDH, MTHFD1, MTHFD1L, MTPAP, MTR, MTREX, MYBBP1A, MYCBP2, MYH10, MYH9, MYO1B, MYO1C, MYO1E, MYO6, MYO9A, NAA10, NAA15, NAA40, NAA50, NABP2, NACA, NAE1, NAMPT, NAP1L1, NAP1L4, NASP, NAT10, NBAS, NCAPD2, NCAPD3, NCAPG, NCAPG2, NCAPH, NCBP1, NCBP2, NCKAP1, NCKIPSD, NCLN, NDC1, NDUFAF3, NDUFS7, NECAP1, NEFL, NEFM, NEK4, NEK9, NEMF, NF1, NF2, NGLY1, NHLRC2, NIFK, NKIRAS2, NKRF, NMD3, NNT, NOB1, NOL11, NOL9, NOLC1, NOMO2, NONO, NOP56, NOP58, NPEPPS, NPLOC4, NPM1, NPM3, NRDC, NSDHL, NSF, NSMCE4A, NSUN2, NSUN5, NT5C2, NT5DC2, NT5DC3, NUB1, NUBP2, NUCLEOLIN, NUDC, NUDCD2, NUDCD3, NUDT16L1, NUDT3, NUP107, NUP133, NUP153, NUP155, NUP160, NUP188, NUP205, NUP210, NUP93, NXF1, NXN, OCRL, ODR4, OGA, OGDH, OLA1, ORC4, OSBPL11, OSBPL8, OSBPL9, OSGEP, OSTC, OTUB1, OTUB2, OTUD3, OTUD4, OTUD5, OTUD6B, OTUD7B, OXNAD1, OXSR1, P3H1, P4HB, PA2G4, PABPC1, PABPC4, PABPN1, PAFAH1B1, PAFAH1B2, PAICS, PAK1IP1, PAK4, PALD1, PALS2, PAN2, PANK4, PAPOLA, PAPSS1, PARN, PARP1, PARP2, PARVB, PC, PCBP1, PCBP2, PCCA, PCCB, PCID2, PCK2, PCMT1, PCNA, PCNP, PDCD11, PDCD6IP, PDE12, PDHA1, PDHB, PDIA4, PDLIM5, PDLIM7, PDS5B, PELO, PFAS, PFKL, PFKM, PFKP, PFN1, PFN2, PGAM5, PGD, PGM2L1, PHB1, PHB2, PHF6, PHGDH, PIAS1, PIGK, PIGT, PIGU, PIK3C2A, PIK3R4, PIP4K2A, PIP4K2C, PITPNB, PKM, PKN2, PLA2G4A, PLCG1, PLEC, PLEKHA1, PLOD1, PLOD3, PMPCA, PNISR, PNKP, PNN, PNPT1, POLA1, POLA2, POLD1, POLD3, POLDIP2, POLE, POLE2, POLR1A, POLR1C, POLR2A, POLR2B, POLR2C, POLR2E, POLR2H, POLR2I, POLR2L, POLR3A, POLR3B, POLR3H, POP1, POP4, POP7, POR, PPAN, PPAT, PPIA, PPIB, PPIG, PPM1F, PPME1, PPP1CA, PPP1CB, PPP1R8, PPP2R1A, PPP2R2A, PPP6C, PPP6R3, PPWD1, PRDX1, PRDX2, PRDX3, PRDX6, PRIM1, PRKAA1, PRKAB1, PRKACA, PRKAR2A, PRKCB, PRKCD, PRKCI, PRKDC, PRKRA, PRMT1, PRMT3, PRMT5, PRP4K, PRPF19, PRPF3, PRPF38A, PRPF38B, PRPF4, PRPF40A, PRPF6, PRPF8, PRPS1, PRPS2, PRPSAP2, PSAT1, PSMA2, PSMA4, PSMA5, PSMA6, PSMC1, PSMC2, PSMC3, PSMC4, PSMC5, PSMC6, PSMD1, PSMD10, PSMD12, PSMD14, PSMD2, PSMD3, PSMD4, PSMD6, PSMD8, PSME3, PSMF1, PSMG1, PSMG2, PSMG3, PSPC1, PTBP1, PTBP2, PTGES3, PTP4A1, PTPN11, PTPN23, PUF60, PUM1, PUS1, PWP2, PYCR1, PYCR2, PYCR3, PYGB, PYGL, QARS1, QNG1, QRICH1, QTRT2, RAB10, RAB21, RAB28, RAB2A, RAB35, RAB3GAP1, RAB4A, RAB5C, RAB6A, RAB6B, RAB6D, RAB7A, RAB8A, RABGGTA, RAC3, RACK1, RAD21, RAD50, RAD51, RAD51C, RADX, RALGAPB, RALY, RALYL, RAN, RANBP2, RANBP3, RANBP9, RANGAP1, RAP1B, RAP2B, RAP2C, RAPH1, RARS1, RASA1, RASA2, RB1, RBBP4, RBBP7, RBBP9, RBM12, RBM14, RBM15, RBM22, RBM25, RBM26, RBM28, RBM34, RBM39, RBM4, RBM8A, RBMX, RBMXL1, RCC1, RCC1L, RCC2, RCN1, RCN2, RDH14, RDX, RECQL, RFC2, RFC4, RFT1, RHBDD2, RHEB, RHOA, RIPK1, RNF2, RNH1, RNPEP, RNPS1, RO60, ROCK1, RPA1, RPA2, RPA3, RPAP2, RPF2, RPL10, RPL10A, RPL11, RPL12, RPL13, RPL13A, RPL14, RPL15, RPL17, RPL18, RPL18A, RPL19, RPL21, RPL22, RPL22L1, RPL23, RPL23A, RPL24, RPL26, RPL27, RPL27A, RPL28, RPL29, RPL3, RPL30, RPL31, RPL32, RPL34, RPL35, RPL35A, RPL36, RPL36AL, RPL37A, RPL38, RPL4, RPL5, RPL6, RPL7, RPL7A, RPL7L1, RPL8, RPLP0, RPLP1, RPLP2, RPN1, RPN2, RPP30, RPP38, RPS10, RPS11, RPS12, RPS13, RPS14, RPS15, RPS15A, RPS16, RPS17, RPS18, RPS19, RPS2, RPS20, RPS23, RPS24, RPS25, RPS26, RPS27A, RPS27L, RPS28, RPS3, RPS3A, RPS4X, RPS5, RPS6, RPS6KA1, RPS7, RPS8, RPS9, RPTOR, RRAGC, RRAS2, RRBP1, RRM1, RRS1, RSL1D1, RSRC1, RSRC2, RTCA, RTCB, RUVBL1, RUVBL2, SACM1L, SAE1, SAFB, SAFB2, SAMHD1, SAMM50, SAP18, SAR1A, SARS1, SARS2, SART1, SART3, SBDS, SCAF8, SCAMP4, SCCPDH, SCD, SDF4, SDHA, SEC11A, SEC16A, SEC23A, SEC23B, SEC23IP, SEC24A, SEC24B, SEC24C, SEC24D, SEC31A, SEC61A1, SEC63, SEH1L, SELENOF, SELENOI, SEPTIN9, SERPINB1, SERPINB6, SERPINH1, SET, SF1, SF3A1, SF3A2, SF3A3, SF3B1, SF3B2, SF3B3, SFPQ, SGF29, SH3PXD2B, SHPK, SIN3A, SKIC2, SKIC8, SLC16A1, SLC1A5, SLC25A10, SLC25A11, SLC25A12, SLC25A17, SLC25A3, SLC25A5, SLC25A6, SLC27A1, SLC27A2, SLC35B1, SLC38A2, SLC3A2, SLC7A1, SLC7A6, SLK, SLTM, SMAD1, SMAP1, SMAP2, SMARCA2, SMARCA4, SMARCA5, SMARCAD1, SMARCB1, SMARCD1, SMARCD2, SMC1A, SMC2, SMC3, SMC4, SMC5, SMC6, SMCHD1, SND1, SNRNP200, SNRNP40, SNRNP70, SNRPB, SNRPD1, SNRPD2, SNRPD3, SNRPE, SNRPG, SNTA1, SNW1, SNX17, SNX2, SNX27, SOAT1, SON, SORD, SPCS2, SPEN, SPTLC1, SRBD1, SRC, SRCAP, SREK1, SRM, SRP14, SRP19, SRP68, SRP72, SRP9, SRPK1, SRPRA, SRPRB, SRRM1, SRRM2, SRRT, SRSF1, SRSF10, SRSF11, SRSF2, SRSF3, SRSF5, SRSF6, SRSF7, SRSF9, SSB, SSBP1, SSR3, SSR4, SSRP1, STAT1, STAT3, STAT5B, STAU1, STAU2, STBD1, STEEP1, STK38, STRAP, STT3A, STT3B, STXBP1, STXBP3, SUCLA2, SUCLG1, SUGP2, SUGT1, SUPT16H, SUPT5H, SUPV3L1, SURF4, SYNCRIP, TAF2, TAF5, TAF5L, TALDO1, TAMM41, TAOK3, TARDBP, TARS2, TBC1D15, TBC1D4, TBC1D9B, TBCE, TBK1, TBL2, TBPL1, TCOF1, TCP1, TECR, TES, TEX10, TFG, TFRC, THAP11, THAP12, THOC2, THOC5, THRAP3, THUMPD3, TIMM44, TIPRL, TJP1, TLK1, TLN1, TM9SF1, TM9SF2, TM9SF3, TM9SF4, TMED10, TMED2, TMED5, TMED7, TMED9, TMEM11, TMEM161A, TMEM167A, TMEM263, TMEM33, TMEM38B, TMEM41B, TMEM70, TMPO, TNPO1, TOE1, TOMM40, TOP1MT, TOP2A, TOP2B, TOP3B, TP53, TP53RK, TPRKB, TPT1, TRA2A, TRA2B, TRAM1, TRAP1, TRAPPC11, TRAPPC4, TRAPPC8, TRIM25, TRIM27, TRIM28, TRIP13, TRIP6, TRMT10C, TRMT1L, TRMT5, TRMT6, TRMT61A, TSFM, TSPO, TSR1, TTC5, TTF2, TTLL12, TTN, TUBA1B, TUBA1C, TUBB, TUBB2A, TUBB2B, TUBB4B, TUBB6, TUBB8, TUBG1, TUFM, TWF1, TWF2, TXNDC17, TXNDC5, TXNL1, TYMS, U2AF1, U2AF2, UAP1, UBA1, UBA2, UBA3, UBA5, UBAP2L, UBE2D3, UBE2E1, UBE2M, UBE2N, UBE2O, UBE2Q1, UBE2V1, UBE3A, UBE3C, UBLCP1, UBR1, UBR4, UBR5, UCHL1, UCHL3, UCHL5, UCK2, UGGT1, UGP2, UHRF1, UPF1, UQCRC1, UQCRC2, USP1, USP10, USP11, USP14, USP15, USP16, USP18, USP19, USP2, USP20, USP21, USP22, USP24, USP25, USP27X, USP28, USP3, USP30, USP32, USP33, USP34, USP35, USP36, USP37, USP38, USP39, USP4, USP40, USP42, USP45, USP46, USP47, USP48, USP5, USP6NL, USP7, USP8, USP9X, USP9Y, UTP15, VARS1, VASP, VCP, VCPIP1, VDAC1, VDAC2, VDAC3, VIM, VIRMA, VKORC1, VKORC1L1, VPS13A, VPS13C, VPS13D, VPS26A, VPS26C, VPS29, VPS33A, VPS36, VPS39, VPS52, WAPL, WDHD1, WDR1, WDR11, WDR19, WDR3, WDR36, WDR48, WDR6, WDR75, WDR82, WRNIP1, XPO1, XPOT, XRCC5, XRCC6, XRN1, XRN2, XYLB, YARS1, YBX1, YBX3, YES1, YKT6, YOD1, YTHDC1, YTHDF2, YWHAB, YWHAE, YWHAG, YWHAH, YWHAZ, YY1, ZC3H11A, ZC3H13, ZC3H14, ZC3H15, ZC3H7A, ZC3H7B, ZC3HAV1, ZC3HAV1L, ZC3HC1, ZFR, ZKSCAN4, ZNF207, ZNF24, ZNF281, ZNF326, ZNF622, ZNF638, ZNF768, ZRANB2, ZWILCH, ZYX
